Paper: PMC12868135
Source: Rummagene, which extracts columns of genes from supplementary tables. Genes are given as human symbols even where the study used another organism, and not in the table's order.

Column: fbinf-05-1744094.nxml-TABLE_3-Degree
Genes (10): CCR1, CDK1, CYCS, IFI44L, IL10RA, JAK2, MMP9, OAS2, PTPRC, STAT1

Column: fbinf-05-1744094.nxml-TABLE_3-Closeness
Genes (10): CCR1, CDK1, IFI44L, IL10RA, IRF8, JAK2, MMP9, OAS2, PTPRC, STAT1

Column: fbinf-05-1744094.nxml-TABLE_3-MCC
Genes (10): BST2, EIF2AK2, HERC6, IFI44L, IL10RA, ISG20, JAK2, OAS2, PTPRC, STAT1

Column: fbinf-05-1744094.nxml-TABLE_4-Degree; Table1.xlsx-Hub_Genes-; Table1.xlsx-Gene-Disease_association-Gene-Disease_association
Genes (8): CCR1, IFI44L, IL10RA, IRF8, JAK2, OAS2, PTPRC, STAT1

Column: fbinf-05-1744094.nxml-TABLE_4-Closeness
Genes (6): IFI44L, IRF8, JAK2, OAS2, PTPRC, STAT1

Column: fbinf-05-1744094.nxml-TABLE_4-Betweenness
Genes (7): IFI44L, IL10RA, IRF8, JAK2, OAS2, PTPRC, STAT1

Column: Table1.xlsx-DEGs_Meta-data-DEGs_Meta-data
Genes (321): ABCA1, ABCF2, ABCG1, ABI1, ACADM, ACLY, ACTA2, AFF4, AIM2, ANAPC5, APBB2, AR, ARHGAP1, ARHGAP25, ARIH2, ARPC4, ARPC4-TTLL3, ATP6V1A, ATP6V1C1, AUTS2, BID, BIN1, BIRC3, BLZF1, BRD8, BST2, BTN3A1, C3AR1, CAMK2N1, CAPNS1, CASP2, CBLB, CCL19, CCR1, CD38, CD48, CD53, CD58, CD6, CDC37L1, CDK1, CDKN1C, CFAP410, CFLAR, CHKA, CHN2, CIZ1, CKAP2, CLEC11A, CLIP1, CRY1, CSNK1E, CTTN, CXCL13, CXCL9, CYBB, CYCS, CYTIP, DCUN1D1, DDA1, DDX39B, DENND1B, DHCR24, DHX30, DIDO1, DIMT1, DNAJC3, DST, DSTYK, DYRK2, EEF2, EFS, EI24, EIF2AK2, ELOVL5, EMC1, EMP1, ENO1, ERAP1, ERG, ERG28, FDFT1, FYB1, GABBR1, GAP43, GART, GLIPR1, GLT8D1, GNAO1, GNAS, GNB5, GNE, GOLGA4, GPRC5A, GRAMD2B, GUCA1A, GZMB, GZMH, H2AC18, H2AC19, HERC6, HIP1, HLA-DOA, HLA-DOB, HLA-F, HNRNPA1, HNRNPM, HSPD1, HTRA1, IDE, IDH3B, IDH3G, IFI27, IFI44, IFI44L, IGK, IKBKB, IL10RA, IL1R1, IL27RA, IL6ST, ILF3, INSIG1, IRF8, ISG20, ITGA7, ITK, JAG1, JAK2, JCHAIN, KIFAP3, KLF9, KMO, KYNU, LAPTM4B, LCP2, LILRB4, LPAR2, LPIN1, LRIG2, LRRFIP1, LST1, LUC7L, MAN1A2, MAPK9, MAPRE2, MAST1, MAU2, MBD3, MMP9, MPHOSPH8, MR1, MRPS18B, MTA1, MTDH, MTMR2, MTSS1, MTUS1, MTUS2, MX2, MYLK, MYO5A, MZF1, N4BP1, NACA, NAPEPLD, NEK3, NEU3, NFATC2IP, NFIC, NFX1, NOC2L, NPAS2, NPRL3, NRDE2, NSD2, NSDHL, NUP210, OAS2, OSGEP, P2RY10, PAPOLG, PAPSS2, PATZ1, PCBP2, PCLAF, PDHB, PDXK, PEBP1, PEX5, PHLDA1, PHTF1, PIK3C2A, PITRM1, PKP4, PLAUR, PLCG2, PLEK, PLEKHA2, PLEKHB2, PLOD2, PLXNC1, PML, POLR3C, PPIL2, PPP1R2, PPP2R5C, PRKACB, PSMA1, PSME2, PTHLH, PTPRA, PTPRC, PTTG1, QKI, RABGAP1L, RALGAPA1, RARA, RBM3, RERE, RESF1, RGCC, RHOBTB3, RHOH, RIOK3, RIT1, RPL10, RPL22, RPL31, RPL35A, RTN1, RUFY2, RYK, SAMD9, SAMSN1, SAV1, SBF1, SEC23B, SEL1L, SEL1L3, SEMA3C, SFPQ, SFSWAP, SHANK2, SKIL, SLC11A1, SLC11A2, SLC16A6, SLC1A4, SLC25A1, SLC25A15, SLC27A2, SLC2A3, SLC39A8, SMAD3, SNED1, SP100, SPP1, SQOR, SRRM2, SRSF1, SRSF10, STAT1, STAT5B, STK17B, SUB1, SYNE2, TAGLN, TANK, TAP1, TBC1D9, TBC1D9B, TCTN3, TGFB3, TGFBR2, TIA1, TM4SF1, TMEM43, TMF1, TNFAIP3, TNFRSF17, TNIK, TNS2, TPM2, TPTEP2-CSNK1E, TRIM14, TRIM2, TRIOBP, TSC22D2, TSC22D4, TSFM, TSR1, TTLL3, TUBA1C, TUBB, TULP3, TXN2, TXNIP, UBAP2, UBD, UBE2B, UBE2H, UBE2J1, UBTF, UCKL1, UFM1, UPF3A, URGCP, VARS1, VGLL4, WDR1, XRCC4, XRCC5, YME1L1, YWHAZ, ZBTB10, ZBTB14, ZC3H14, ZFAND5, ZFP36L2, ZMYND8

Column: Table1.xlsx-Down-_Regulated_Genes-Down-_Regulated_Genes
Genes (150): ABCA1, ABCG1, ABI1, AIM2, ARHGAP25, ARPC4, ATP6V1A, ATP6V1C1, BID, BIRC3, BLZF1, BST2, BTN3A1, C3AR1, CCL19, CD38, CD48, CD53, CD58, CD6, CDK1, CFLAR, CKAP2, CLIP1, CXCL13, CXCL9, CYBB, CYCS, CYTIP, DCUN1D1, DDA1, DENND1B, DNAJC3, EIF2AK2, ERAP1, FCGR1A, FYB1, GABBR1, GAP43, GLIPR1, GNAO1, GNAS, GNB5, GUCA1A, GZMB, GZMH, H2AC18, H2AC19, HERC6, HLA-DOA, HLA-DOB, HLA-F, IDE, IFI27, IFI44, IGK, IL27RA, IL6ST, ISG20, ITK, JAK2, JCHAIN, KLF9, KMO, KYNU, LCP2, LILRB4, LPAR2, LRRFIP1, LST1, MAN1A2, MAST1, MMP9, MPHOSPH8, MR1, MTDH, MTUS2, MX2, MYO5A, N4BP1, NSD2, NUP210, OAS2, P2RY10, PAPOLG, PAPSS2, PCLAF, PDXK, PHTF1, PLAUR, PLCG2, PLEK, PLEKHA2, PLEKHB2, PLOD2, PLXNC1, PML, PPP1R2, PPP2R5C, PRKACB, PSME2, PTHLH, PTPRC, PTTG1, RABGAP1L, RESF1, RHOH, RIOK3, RIT1, RTN1, RUNX1, SAMD9, SAMSN1, SEC23B, SEL1L, SEL1L3, SEMA3C, SHANK2, SKIL, SLC11A1, SLC11A2, SLC16A6, SLC1A4, SLC27A2, SLC2A3, SLC39A8, SP100, SPP1, SQOR, STAT1, STK17B, SUB1, TANK, TAP1, TBC1D9, TGFB3, TMF1, TNFAIP3, TNFRSF17, TNIK, TRIM14, TSC22D2, TTLL3, UBD, UBE2B, UBE2H, UBE2J1, XRCC4, YME1L1, YWHAZ

Column: Table1.xlsx-UP-Regulated_Genes-UP-Regulated_Genes
Genes (167): ABCF2, ACADM, ACLY, ACTA2, AFF4, ANAPC5, APBB2, AR, ARHGAP1, ARIH2, AUTS2, BIN1, BRD8, CAMK2N1, CAPNS1, CASP2, CBLB, CDC37L1, CDKN1C, CFAP410, CHKA, CHN2, CIZ1, CLEC11A, CRY1, CSNK1E, CTTN, DDX39B, DHCR24, DHX30, DIDO1, DIMT1, DST, DSTYK, DYRK2, EEF2, EFS, EI24, ELOVL5, EMC1, EMP1, ENO1, ERG, ERG28, FDFT1, GART, GLT8D1, GNE, GOLGA4, GPRC5A, GRAMD2B, HIP1, HNRNPA1, HNRNPM, HSPD1, HTRA1, IDH3B, IDH3G, IKBKB, IL1R1, ILF3, INSIG1, ITGA7, JAG1, KIFAP3, LAPTM4B, LPIN1, LRIG2, LUC7L, MAPK9, MAPRE2, MAU2, MBD3, MRPS18B, MTA1, MTMR2, MTSS1, MTUS1, MYLK, MZF1, NACA, NAPEPLD, NEK3, NEU3, NFATC2IP, NFIC, NFX1, NOC2L, NPAS2, NPRL3, NRDE2, NSDHL, OSGEP, PATZ1, PCBP2, PDHB, PEBP1, PEX5, PHLDA1, PIK3C2A, PITRM1, PKP4, POLR3C, PPIL2, PSMA1, PTPRA, QKI, RALGAPA1, RARA, RBM3, RERE, RGCC, RHOBTB3, RPL22, RPL31, RPL35A, RUFY2, RYK, SAV1, SBF1, SFPQ, SFSWAP, SLC25A1, SLC25A15, SMAD3, SNED1, SPPL3, SRRM2, SRSF1, SRSF10, STAT5B, SYNE2, TAGLN, TBC1D9B, TCTN3, TGFBR2, TIA1, TM4SF1, TMEM43, TNS2, TPM2, TRIM2, TRIOBP, TSC22D4, TSFM, TSR1, TUBA1C, TUBB, TULP3, TXN2, TXNIP, UBAP2, UBTF, UCKL1, UFM1, UPF3A, URGCP, VARS1, VGLL4, WDR1, XRCC5, ZBTB10, ZBTB14, ZC3H14, ZFAND5, ZFP36L2, ZMYND8

Column: Table1.xlsx-Transcription_Factors_Analysis-Transcription_Factors_Analysis
Genes (7): CCR1, IL10RA, IRF8, JAK2, OAS2, PTPRC, STAT1

Column: Table1.xlsx-Transcription_Factors_Analysis-Unnamed_1
Genes (82): BPTF, CEBPB, CEBPD, CERS5, CHURC1, CREB1, DEAF1, E2F1, EGR1, EGR3, ELF2, ELF5, ELK1, ELK3, ERG, ETS1, ETV7, FEV, FLI1, FOS, FOXD3, FOXJ2, FOXO1, GABPA, GATA1, GFI1B, GLIS2, HES7, HIVEP1, HNF4A, HSF1, IKZF1, IKZF2, IRF1, IRF2, IRF3, IRF4, IRF5, IRF6, IRF7, IRF8, IRF9, JAZF1, LEF1, MAX, MYB, MYBL2, MYC, NELFB, NFATC1, NFIC, NR2E1, OTX2, PAX1, PAX3, POU2F1, PRDM1, PURA, RARA, RAX, RO60, SOX10, SOX11, SOX4, SP8, SP9, SPI1, SPIB, SPIC, SRF, STAT1, STAT2, TEAD1, TGIF1, TGIF2LY, THAP12, THOC2, VSX1, ZEB1, ZIC3, ZNF683, ZNF713

Column: Table1.xlsx-Hub_Gene_and_Drug_Interaction-Hub_Gene_and_Drug_Interaction
Genes (5): CCR1, IL10RA, JAK2, PTPRC, STAT1
